Paper: PMC9696624
Source: Rummagene, which extracts columns of genes from supplementary tables. Genes are given as human symbols even where the study used another organism, and not in the table's order.

Column: viruses-14-02433.pdf-1-Gene
Genes (11): TAF1L, MRE11, PTEN, ERBB3, PREX2, ATM, PIK3CG, AR, TOP1, TP53, PIM1
